Paper: PMC10104878 (part 44 of 99)
Source: Rummagene, which extracts columns of genes from supplementary tables. Genes are given as human symbols even where the study used another organism, and not in the table's order.

Column: 41419_2023_5788_MOESM3_ESM.txt--Unnamed_197
Caption: on five independent GBM expression datasets for all the human TFs [33] (Supplementary Table **S2**)  Supplementary Table S2
Genes (657): GNAO1 LY86 SRSF6 ZNF22 KDM2A MAPK1IP1L GLG1 ZNF862 ZAR1 PRPSAP2 HOXA6 MID1 PDGFC SMIM3 CHTOP IKBKE IL17B COL11A2 ZNF555 IZUMO2 SLC16A3 ECE1 ROPN1 CMTM5 NAA16 MAN2B1 KRTAP5-9 CAMSAP2 LRCH3 ATP6V1C2 SSX2 BPIFA1 CCDC93 PRKCSH IFNA17 MAP4K5 WIZ HADHA HTATSF1 ZNF423 PGLYRP2 CSNK1D POLG ZMYM4 MEGF9 GNL2 NR5A1 ANGPT1 UNKL OR1C1 PIP4K2C ZNF514 TNFRSF13B PTGER1 BEST2 DDX4 NOD1 MTCL3 MPEG1 OSBPL7 SUCO DYDC2 DND1 CEP350 HADH FAM89B SSTR3 RPS19 H4C1 GPR161 TSNARE1 GABRB2 ZFP37 KIF2A SRBD1 YEATS4 DTNA PELI1 SLCO5A1 PRR3 PEPD MAT1A CHRNA1 GLRX2 TBC1D10C CALCA KNTC1 KLHL18 NRSN2 ZBTB41 SNRNP48 VEZF1 LPO XRCC2 SMARCAD1 DHX33 EPHA8 TUBB2A TRIM28 UTS2 INTS7 ARPC2 B3GNT6 MED13L THAP9 RNF14 DHX34 CDK17 PRX DGUOK S100A7 SELENOW TMPO APBB3 NXPH1 ARHGAP15 ALKBH2 QTGAL RRAGC GID4 MS4A4A CYP20A1 TMEM63A CYTH4 ACADM GRPEL2 MICA PTPRB ZNF566 MAP4 SHISA4 RBBP6 ZNF223 DPY19L1 GALC NRF1 HIP1R MOS GPR78 SERPINB10 ABCG1 NSMAF IL17A SOAT2 SGPL1 PLPP4 NAALADL1 SIAH1 INPP5E IL17RC SCIN NRTN FAM53B MYO7B ZNF221 KLHL20 ORAI2 GJC2 RAB35 PDE8B OR13A1 STXBP5L ART1 FOXH1 SRSF11 PHKB NDUFV2 FASTKD2 TYROBP MESP2 KLHDC7A COPA SRRM1 NCBP2 LITAF BORCS6 OR8H1 RBM4 ADCY4 FLNA PAX7 KLHL25 HES6 PNN FOXB1 CBY1 DLL1 LRG1 SLC39A6 MATR3 SYT13 NMT2 GCNT3 INS C6orf52 ZYX CXCL17 SEC14L3 IL18R1 NINJ2 ZSCAN21 APPBP2 SNX27 KLC4 FETUB FUBP1 SERPINA6 PRKDC LHFPL5 PCDHGC3 ZC3H18 DCP1B GIGYF1 MAP4K3 PRB2 PLEKHH3 EZH2 MAST2 SYT15 PROC RAPGEF6 SMIM43 NKAIN1 SLC26A11 RAE1 RFXAP IDI2 NECTIN1 GLDN BMP5 ENOX2 CNKSR2 ZUP1 SLC22A23 CDH7 LRRC36 AKT1 POMC SSX3 HLA-DOA NOG EIF3E ZNF442 CHD9 NUMA1 LIMCH1 SLC30A5 RRP15 TRIM46 BET1L SRR RSL1D1 OGDHL PARP14 LRP1B EXOSC6 SLC2A9 GCDH GRAMD2B SVBP CALR BEX1 HID1 DSN1 H4C7 NAA40 YTHDC2 BTG4 MIA ZBTB44 MLN UTP18 AMER3 CHAMP1 IHO1 CASP10 ASB12 FGF2 SCN10A COG3 PLEC GTPBP3 OR2B6 DECR1 DHTKD1 TMEM248 SERTAD1 SLC7A4 SPIB LDB1 CLPS CCDC167 ANK2 UPRT IL13 ATOSA WDR55 WNK1 DUS2 SS18L1 FAM199X C11orf42 HPS4 ANKRD46 THOC6 CHPT1 COA5 STAB1 ARID4B HSBP1 SPINK2 GPR83 LHPP PHTF2 KCNMB1 LUZP1 CCDC9 NR1D2 KLK4 SH3BP1 CELA2A NUSAP1 ADAM33 HDAC5 SBNO2 MTA2 DOCK8 MMP11 LPCAT2 AHSP APOA1 RNF20 MAPDA VPS37A DCUN1D3 TCTN2 HINFP NEUROD1 SLC16A11 RBP3 NR0B2 ZNF700 KCNQ4 CD109 GLRA1 VPS13D PAK1 LCOR TACC2 PPP2R1A CANX TRIM22 HNRNPL RBM39 CHRDL2 WNT8B TLE5 HTR7 NSA2 P2RX4 PUF60 DOC2A GOLGA1 CCNC CACNA1E PRRC2C MYCBP ITGB7 MTF2 SLC26A2 SENP1 TNPO2 ATP2C1 LRTM1 SGF29 CLC AMPD1 GHRH RNF126 S100A10 NAE1 RALGAPA1 RPL10L ZNF195 FLT4 NOVA2 TOPORS SLC25A11 PPWD1 ALOX5 POU5F1 EP300 RUFY1 ZNF610 PSD4 FBXW11 PCDHGA3 NKAIN2 CAP1 PPP2R2D PRKCG DUSP9 HACD3 ESRP2 TCEAL9 EEF2 TRPM1 NAT1 SLURP1 SRC CDC14B HNRNPA0 VGLL3 NEK6 CFAP410 RBM6 SFTPB DNAJC24 NABP2 BAIAP3 UNG NF1 HDX CYP3A7 MPL NPAS2 IL17D AP3D1 PURA ZNF579 MAPK8IP1 PAX5 ZNF296 NEK10 MUCL3 ZNF521 OR5B2 LYAR PRKG1 VCF1 CMYA5 SRSF7 LIG3 NMU POLR3A CRISPLD1 PTPN12 TOM1 CLEC2B TGFBI FEV WAS HLA-DRB1 EYA1 ATG4B VAV2 PURG MATN1 PIGO C2CD4C MTARC2 GSTA4 MED17 ZNF410 BTN3A2 DHX57 IREB2 GABRE LHB PHIP FGF23 ZNF83 SFI1 FN1 FANCE IGFBPL1 CEBPE PDE4C ALDH3B2 CCL1 RSRC2 AHI1 MTO1 SPCS3 FANK1 NLRX1 CDK5RAP2 KRTAP4-6 TIGIT ATP6V0E2 TGM5 THRA CHD4 ZXDB ANGPT4 ITGB6 GNA11 GYPA ILK LRATD2 CDC23 UCN3 TNK1 PLEKHM2 BTN2A2 CASP8 SFTPC SLC12A4 MYO18B DYRK1B INAVA CREB1 NOL6 MEF2D KANK3 RPA4 ZNF92 C3orf62 PROCR GRIA3 SLC13A3 TMPRSS4 ATP2A2 ABCD4 CRTAC1 SLC26A8 RBMS2 GPS2 SLC39A5 KRT40 GATA2 HMMR MLPH SSBP3 MALL RNF213 F2R DBR1 NFATC3 CMA1 SSPN DCN CSTF2T GCGR TRIM50 PMEL CPNE9 HNRNPH2 CCDC88A USP1 HOXB1 C8orf33 APBB2 UCKL1 TENT5A HSP90AB1 HR ZNF627 SPACA3 SLC9A9 LARGE2 ELP1 NOTCH1 IL4R PRPF40A RASSF4 UAP1L1 CNMD SUSD5 AACS MEF2B SLC41A3 SHPRH EIF5B ZNF571 FURIN DPYD MYCN HBEGF ALG2 RNFT1 STC2 LGALS1 NSD1 ZDHHC19 NRP1 OGT DYRK2 RBPJ AFM TGM6 RECK CLDN3 COL4A2 DAPK3 MTPAP TCIM SHC1 TLR7 DUSP26 RAB42 PLCH1 CST2 PLAU TTC33 ZNF142 CDK16 NMNAT1 OTUD4 RFNG AMBP TGIF1 GRK1 U2SURP DNAAF1 DPH2 MAP3K20 CYP4F22 TAOK2 NRIP1 RPL22 CACFD1 FTSJ3 ITGA2B LRIT1 SH3TC1 NR2C1 PPP3CB PTMA HGF HNRNPD IFRD2 SERPINB1 ARR3 NFKBIL1 SLC25A42 APEX2 DDX6 PIK3R1 PON2 RMC1 B3GNT3 LIAS ISCA1 RTL8A LUC7L CTTNBP2 PTX3 PSRC1 ORAI1 KHDC4 KIF25 STAU2 TMEM106B ZDHHC6 LARP1 PITX3

Column: 41419_2023_5788_MOESM3_ESM.txt--Unnamed_198
Caption: on five independent GBM expression datasets for all the human TFs [33] (Supplementary Table **S2**)  Supplementary Table S2
Genes (653): CLDN23 TSTD2 GAPDHS PCDH1 P4HB TNNI1 RPL26L1 RPL28 CACNG5 SIPA1L3 IRF6 NSUN3 FNDC3B PATZ1 NDUFS8 SETD6 CNOT6 WFDC8 ARHGEF11 RHAG EIF2A GPR135 HSPG2 PCBP1 TNPO3 EPB41L5 SAMD4A GPR15LG JSRP1 ZFR ZFP37 B3GAT3 TPPP2 MAF RS1 PBX2 NEU3 CSMD3 LOXL1 IQCF5 ANKRD46 WNT6 DEFA4 GPS1 KLRB1 ZDHHC7 ECSIT CRABP2 BEX2 ZFP1 NTRK1 DOCK9 ZSCAN9 SFT2D3 PSMA1 KDM5C TUT4 ACBD5 ZNF587 GSTA4 THEMIS2 NOP53 PTCD1 HMGB1 JAK3 CENPQ MAP2K7 PRKCSH SPMAP1 PITX3 TIMCC ZFP91 RIC1 PRSS55 VSIG2 GKAP1 C8orf74 RALY APEX1 PBDC1 INSR MED13L BPIFB6 PHLDA3 FAM167B HNRNPH2 SPTY2D1 SCAPER OPN4 ATP5MK GAS1 SLC25A18 CNTN1 CSTA HNRNPH3 S100A7A TRIR ZNF667 HLA-DQB1 ANKRD27 SCARB1 KIZ PRKAR1A GLS2 HMGCL LY9 FUCA1 FGF5 PPIG GSDMB MTRES1 RCN1 ZNF175 BLVRB ANGPT4 HMGCR UNC119B TRIM26 IQSEC2 FNBP1L BACH1 SPINT1 FDX1 MASP1 ADGRA3 PGAP1 PCDHGC3 CSPG5 IGF2BP3 GLP1R CACNG1 GRIK5 AHSG BCL7B ZNF235 DPF2 SLC1A1 FAM89A CD68 LAIR1 SNAPC4 PLIN5 LAMA2 ZNF627 GAR1 MRPS15 IGF1 TRIM5 ZYG11B PDZK1IP1 GSPT2 IFT81 PODN EPO DHX16 IPO13 AIMP1 GBX2 SSBP3 SYNM CDC14B IPO7 TARDBP MNMIP1 SAMD9 CILK1 ADGRE1 PTGES3 TIGD1 PKNOX1 ZNF112 ITK IL4R MAST3 BFSP2 ZBTB18 CLEC4G MDGA1 TASL GATA2 SERPINH1 TRPV3 PIK3CG PHF5A FGFBP2 OR8J3 GIP CCDC106 GPALPP1 GPR15 PSORS1C1 GDPD1 EYA4 TET2 IL36G AMN1 SAMM50 SERPINB4 RECQL MAP3K7CL GABRB3 CLIC5 MEGF6 JDP2 ST7 SHARPIN PTPN9 PLAUR PEMT BTAF1 FLOT2 BDP1 SYT17 ZKSCAN3 SHD KCNK16 DHH ACTRT2 ESR2 GLYAT H1-3 EIF3H PTGER1 GABRQ HOXA1 ZNF510 TSPAN10 IER3 SIX5 CXCR5 KLK1 COIL GHITM DNA2 ABCA4 ZNF8 UTRN CHRNA3 MAB21L3 ADGRG5 MUC4 LTF CBFA2T3 INTS13 KMT2A BMP8B ATOH8 PRPF4 EHMT1 GPRC5C POU2F2 ANKIB1 SPINK2 ECE2 AP1M2 PTPN14 UPP1 DCAF7 GUCY1A2 NUFIP1 RAB20 CBX6 SSTR4 PRR7 PTPN7 PLLP URI1 RNMT ZNF546 DGKB DNAJC10 CDK11A RFX5 ZBP1 IPO8 SOX1 EID1 PIGF VEZF1 NTRK3 HKDC1 CISH PTPN13 ACTL7B NECAB1 ZNF514 ZNF669 SOCS4 SH2B2 KSR1 ZSCAN5A NFYB PCGF1 GNB2 MTNR1A UTP23 PEF1 PAQR4 APBA2 MNT TNNC2 NECTIN1 DUX1 MEX3A SAG OR2A12 GRIN2A BRD8 TOP1 SKA2 CIAPIN1 PON3 NAT14 YTHDC1 KCTD18 ZCCHC3 IFNW1 SLC16A3 DKC1 KLHL17 TIGD7 ZNHIT2 GOPC TBC1D30 ATP13A2 SNRNP200 PRODH2 PRAC1 P4HA2 KRT32 ZFP28 DENND2D POLG2 PSD3 FOXP1 TIAL1 NCOA3 ARHGAP33 PYGL CNR1 MYORG NOLC1 VRK3 PDZRN4 CFAP68 GBP5 CTPS1 SLC24A2 HSF5 ACMSD CDC25C ZNF43 UPF3A MED14 SHC2 CCL22 LHX3 SOX2 TBR1 TP63 ZSCAN12 GTF3C4 PI4KB FOXJ3 TGM4 PODNL1 IL18RAP FCER1G PABIR3 LIM2 ANK3 SS18L1 LRCH4 EFNA3 ZNF653 GHRH PSMD10 DOCK11 RAB40B UBXN6 COMMD4 PLD2 HILPDA MORF4L2 PROC BCO1 ZMYND11 NTN5 PLEKHJ1 TOPORS ZC4H2 SPATA46 SAMD1 PDIA4 NUP188 SRSF7 C1orf116 MOB1A ACP4 TAF1A GATAD2A RENBP S100A4 CFAP410 FRMD8 LSM7 MIGA1 NELFA COL22A1 IFIT5 GOSR1 ID4 UBAP2 SLC41A3 RNF186 BCAP31 BTG2 PID1 BORCS6 APOA5 DDX42 NUDT4 POU4F3 FGF4 PSMC3IP WAS RTCA C18orf54 SEZ6L KLHL7 SDC1 VPS54 UBE2D3 KLF11 AQP4 BRAT1 IMMT FANCA COX7C COX20 MASTL CYP2W1 SLC4A1 TSPAN32 CNOT10 CCDC13 SULT1E1 EIF1 PKM HLA-DPA1 MIER2 GPR34 TADA2A SAC3D1 IZUMO4 SMYD1 LAIR2 SYNPR ZNF285 SLC35F2 DMAP1 FUT5 SCCPDH MMP11 PRPS2 RMI1 PMPCA CIB1 HTRA2 N4BP2L2 NRDE2 MIA2 HAP1 ZP2 ZCCHC24 SEMA4A KRT14 MYOZ2 CHEK1 GGA3 MYO9A GJB5 MAP3K9 NPAT PTP4A2 CAPZA1 DMWD SLC25A34 RSL1D1 KRT3 RFLNA ASF1A SOX8 MOAP1 DMAC2L L3MBTL1 PRR12 GRB7 SSR1 FMNL1 SYP SMARCD2 C5orf34 RBM48 GPR183 FOXC2 KY TBP PYDC1 RBM5 IL36A ORAI1 NTN3 GDF2 SLC39A8 FGFBP1 SERPINB13 MVK DENND1B NEK10 NLRP1 PHACTR2 WNK4 INO80B IFT38 RAB3B ELK1 RAP1GDS1 MROH8 CEP55 UBR4 TMED3 ZNF785 RHOJ APPL2 MAPK14 SIRT6 LNPK MINK1 TTC9B EMSY RASAL2 DSCAML1 FKBP8 PRR35 PLEK TNK1 ZNF22 RHOB SSBP1 IGF2BP1 ATP6AP1 CD7 POT1 YTHDF2 TMEM186 MTMR8 LRRC1 RWDD2A CFHR2 LCN8 EXOSC2 IRX6 PFKM FBXO5 IL25 SSTR3 MPL SHH NME4 TAF6 IL17C RPL22 MRNIP PFKFB2 H4C7 SSR3 IQCF3 C16orf86 NPAS1 HAUS5 PIWIL2 YY1 GPC5 DSG3 COL11A2 UNC13A BAHD1 SRP72 ZNF551 BNC2 ODAD1 ZNF264 MICB MADD CCNT2 SLC25A43 NAA35 DAPK1 GANAB PCTP DPP9 GTF2IRD1 MTNR1B GDAP1L1 ZNF263 GDF11 TCAP USO1 ZKSCAN2 MED28 RAE1 CTSC ADAMTS15 AKAP8 CFAP91 HMGXB4 RAB5C THSD7A TPRG1 NR1I2 SSBP4 RAB19 IRF9 RSL24D1 PRSS50 IL15RA MAT1A CELA2B TUBD1 TMPRSS13 CLCN1 ABCD1 PRAP1 RBM12B GALNT3 XPO4 NAMPT PDE6A CHAC1 NMD3 SRD5A2 CLDN19 EIF6 FEM1C CHRNB2 RPL30 PITPNM3 PHC2 RNF24 TDRD5 RPS23 ATP7A

Column: 41419_2023_5788_MOESM3_ESM.txt--Unnamed_199
Caption: on five independent GBM expression datasets for all the human TFs [33] (Supplementary Table **S2**)  Supplementary Table S2
Genes (645): C1QTNF3 PCSK5 GOLGA2 TRAM1 GLRA1 STT3A CEP290 ILF2 NOL12 SPINK2 ESR2 OSBPL7 MBD3 KIF7 CHRNA4 ACTN4 PLCL2 ADCY1 SNX6 GRSF1 NRXN2 TP53I11 IQGAP1 FAM89B PRIMA1 CEP95 PAX7 MDGA2 LBR TRARG1 KRABD3 UGP2 TAL2 MAK16 ZNF45 LARGE2 DISP1 CSMD3 MYO5C PRR14 GUCA1B TNFSF9 PATZ1 PINK1 SLC9A5 PSMB7 POMT1 DHX9 GART MACF1 RHBDL3 AHSG RAB3A POU3F1 VPS52 LRRK1 MYCL ATP5F1A TUBA1C NPC2 EIF2S2 SNAPIN HLA-DPB1 ZC3HC1 OPTC FBH1 HAUS4 ITIH6 R3HDM4 PROC HNRNPH3 TSPAN32 MACROH2A2 OMG SNAPC2 NOXO1 ASRGL1 KLC1 MAML1 PLEKHF2 ARHGAP22 EIF4G2 SYT4 LAMA3 ECE2 DMXL2 POFUT2 GM2A SLC20A1 TMED5 FANCM ARHGEF16 PLEKHB2 TGFBI S100A11 RNF185 SLAMF9 KDM7A ORC4 TAF6L DOK1 TSPO2 ARHGEF39 P4HTM INTS12 POLQ STK10 SH2D6 SUMO3 ARMCX4 SNAPC4 TXLNG FGFR2 HEATR5B PAQR8 HHIP ATRX SYDE1 UBE2G2 RFX7 GZF1 CNR2 YPEL1 WNK4 RHOBTB3 OR8B8 RAB3IP TEKTL1 RPS3 GML SPINK5 DEFA6 OSBPL3 KRT38 AFF3 INTS9 ADAP1 TFAM ZNF502 KNG1 PIK3R4 PRTFDC1 ZKSCAN2 ZNF629 ZNF510 SNRPA1 CREB1 TLR8 DLL1 BACH2 DMRTA2 ESRRB FGFBP3 NOBOX FGF6 SUN5 PTPN18 CEACAM1 VPS35L CCR4 FBXO46 TFE3 CALU CYTIP HOATZ DCUN1D1 LRRC40 DHX57 ATP6V1G2 ZNF25 PIP5K1A GPIHBP1 RFNG RICTOR CARMIL2 GLYAT APBB2 GIPR FLRT1 SDC1 SLC6A15 KYAT1 BEX5 MLH3 PPIC RAB4B NKX2-1 ZXDB RAX DYNLT1 ZMIZ1 CCDC50 PDZD7 RBCK1 EHD3 NUBP2 PVRIG CALCR ZMYM4 PTGFRN HSPB6 AKAP6 RRP1 SEC24B BCL2 ERVW-1 MEX3B IL36A PTPRCAP COL7A1 H4C13 S1PR2 NEURL3 NR2C2AP CBR4 FEN1 POLRMT DBR1 GABRR2 KLK3 ABRAXAS1 CRY2 HSPA5 SF3B1 ZNF793 RERE ASF1A IRF4 ZNF133 P2RY2 PRKACA NR1D2 MIP CELA3A TPRKB WDR73 GTPBP4 CYLD KLHL12 RND3 KCTD11 DPT ELK1 OTOF CMA1 WWTR1 PCBP2 NYNRIN CBLN1 FLT3 PXDC1 SHC1 VRTN MOXD1 ABHD17B SERPINB1 VAMP8 PFKFB4 ADAM17 SLC6A13 SPNS3 SSB SLC1A6 FOXI1 DNAJC16 DEFA4 ALPI ZNF644 PTGR3 E2F1 TFAP2B C10orf62 ABL2 VEGFB ITGA7 RAMP2 PMM2 LENEP CFAP74 PPP5C KLHL20 CCDC138 SLC25A24 ZNF680 PRSS36 MTCH1 ZNF337 MED1 SYNRG ETAA1 RFC5 XRRA1 KDM4A ADAM19 SLC45A1 TSSK6 IL13RA1 PTH1R IL36R HLA-B ZC3H12A POLR2B C5AR2 EPHA1 SS18L1 DEK MRFAP1L1 CNTD1 KIF14 HTR4 USP33 PUM1 GYG1 MINK1 MUC2 SPIN4 RSF1 MPO PTPN7 RREB1 RIPOR2 STYK1 MYBPC3 BRPF3 ABI3 SMC3 TAF1D RGS6 LPAR6 SPSB3 GJA3 NPDC1 PNLIPRP2 ZNF585A FUT6 THUMPD3 INO80B GMFG GPR161 ADD3 GRM8 RMND5A FAM163A HEMK1 SLC30A3 TULP2 GSDMB NDUFAF1 GAREM1 DTNA SLC9A8 BMAL2 FBXO31 PLCG2 RIN3 MAT1A FOXD2 OR1I1 SPOPL CELF3 SZT2 ADAM7 HECTD1 SLC16A10 WDR59 PON1 PAF1 LARP4 NT5M MAFF PDE4C IL5RA SPATA16 KNOP1 NXPE3 HILPDA ZBTB32 PPFIBP2 HMGB1 GRM6 SLC8A1 SPATA32 TBC1D17 ZNF93 GATD3 ZNF264 EIF3J VN1R1 CAV1 TMEM207 IL13 MED14 ZNF7 SOWAHA IGSF6 FANCC NELFE KRT13 LRRC1 POU3F4 RSPO3 GPN3 BIK ACVR2A HUS1 AP1G1 PSMD10 YWHAQ SLC24A1 SREK1 MAST3 EDNRA HAMP POLR1C ZNF607 RIPPLY2 PBX1 XRCC2 KCNH8 RECQL4 KCNAB3 GALNT14 BCAT1 USO1 GJB5 KRIT1 SERPINB10 SRGN SMS ZNF574 ZSCAN21 IGSF3 DNAJB8 ADH4 GUCY1A2 CRYGA PPP1R2C GON4L ZNF14 GTF2H3 TNFRSF13B LCK CDK2 METTL21C SSX5 TMEM209 RPL36 NDUFV2 MPL SLAIN2 PRRX1 ARHGEF18 OLFML3 ZNF711 RRM2 STK38 PSD IL2RG CDK14 CRY1 TOP2B ORAI2 FOXA2 ZNF229 CXCR5 OPRD1 NCSTN NR2C2 TM7SF3 AQP3 FOXN4 DLAT DPF1 NCAPH2 COL1A2 H6PD LIPT1 KRT81 HNRNPA1 APOL5 RAE1 NPHS1 ZHX3 ZFP37 TCP1 KDSR ZNF783 TAS2R50 CPLX1 TAGLN3 ELOVL2 PLD3 HSD11B1L CD300C PLP2 PSG9 MMP26 LAS1L RHOB PKNOX1 RPL30 MMP9 NAA25 ABRACL NOL3 PTCD3 PLCB4 THRAP3 BRD7 FUCA2 DOCK8 INTS6 NRP2 OGA LIN37 KRAS PYCARD TGS1 TEDDM1 ZNF85 HES6 ARMC1 PPP4R3B PLOD2 PLPPR2 DNAJC27 GCLC XPO7 C19orf44 CEBPZ TRPS1 F13B CSNK1A1 MAOB PDE1A PTPRJ UGDH CHAD THADA SLC22A11 GIMAP4 HEXB KLHDC10 SLC9A1 SMARCD1 ZNF593 NDC1 DDR2 NT5C2 C2CD4B CYP1B1 POT1 MED24 LRP1 IFT81 TDRD5 NRROS SPMAP1 MASP2 CCDC116 ZNF420 TUBB1 GFI1B ERH ITGA11 JMJD4 IGFBP2 OR2D3 ENTPD2 LILRA5 MAPK8IP2 RUNX1 SUGP1 CBFA2T2 FANCA PANK1 MMP14 SMOC1 RARG TMEM135 OR5J2 ATOH8 SEMA3B GABRG2 C6orf163 SGO2 SOX12 WEE1 TJP3 PKD1 AUNIP FABP7 ZNF91 BCAR1 ABCF3 RRP9 EAPP SYNGR4 ACTRT2 TLDC2 RALY PALLD BDKRB1 DENND5B CTSG TAF3 PEX11A SH3PXD2B PARD3 STYX STXBP4 GRINA IL36G HOXB9 ZNF445 LRRC56 INSR TSG101 ADRA2C PKN2 CCDC134 IER5 KIAA0040 B4GALNT3 LRP4 FBXL6 TMF1 MTRF1 CGA AGMAT CNBD2 EOMES RCOR3 AFF2 EAF2 EDRF1 TTLL4 TMEM64 ZNF785 RNF19B PCGF2 CFAP53 RUNX2 ARMH1 MAP3K9

Column: 41419_2023_5788_MOESM3_ESM.txt--Unnamed_200
Caption: on five independent GBM expression datasets for all the human TFs [33] (Supplementary Table **S2**)  Supplementary Table S2
Genes (633): IRF2BPL ZZEF1 HNRNPC ZFYVE9 DNA2 PATZ1 C2CD4C LMNB1 TREM2 CEP63 CCL2 BCAS4 KPNB1 ZNF554 ARHGAP35 FSCN3 NAALADL2 KRABD3 PTCD1 LYL1 TNKS ZNF569 PEG3 MSX1 MUC5AC KCND3 ADNP OR5V1 TRADD FBXO42 GATA4 TSC22D1 ABHD16A USP42 KRT17 SIRT1 IFT56 ODF4 SEC22B PHKG2 CSF2 SH3GL3 MRM3 ARL13B BTG1 GABBR1 PIGQ CCR3 TOR1A FOXC2 RAB25 SNRPD1 CDHR2 GRK6 ADCY9 PFN1 PRRX2 MUC17 ACE CENPM TNFRSF4 YJEFN3 ELL3 LAMC1 SCNM1 PMS1 PTGS1 ABAT PRDM16 TACR1 PCTP LUZP2 HAT1 MACROH2A2 MYF6 ZSCAN12 IRF6 IFT140 SLC1A4 SFPQ ZNF124 ACACA ZSCAN31 BCCIP MAP2K2 HNRNPUL2 FAXC ALMS1 XPC BTAF1 PRKCI ZNF610 ENTPD1 LTB4R2 KMT5B CCDC9 LILRB1 MYOC ZBTB7B HDIP1 ATP13A3 ARHGEF15 SLC23A3 OTUD6B ZNF764 ZNF875 EXOC3L2 ZKSCAN2 NUP153 SMARCB1 MAP2K3 HNRNPU NHSL2 MRPL38 GLP1R ETHE1 MTNR1B CXCR5 PRSS22 SRSF11 LRP11 TREH TTC27 UMOD TSPYL4 GLS2 APP CIMIP1 BRSK2 RSPH6A RPL10 GLI4 CASP1 NSMAF COQ5 GNAI2 PLSCR1 PIK3AP1 ZBTB35 ZBTB43 SHROOM3 OR5L1 SGK3 LAMTOR2 FCGRT ART1 SNX6 INPP5D MMUT F7 ADGRF3 S1PR2 WDR12 LTBP2 ZNF136 IL1RAPL2 MED12 AIRIM MLH1 TSLIG2 GALNT13 ZNF488 HOMEZ TRIM48 TOB2 TOPBP1 EZH2 EIF3E TRMT1 DOK4 USO1 DYNC1LI2 EPO PLAAT4 GRIA2 RAB32 ACSM1 CCDC85B SLC22A14 ATAD5 ZNF766 MEX3A MYCBP2 CARD14 RIPPLY2 MNDA EPHA8 RPS20 ZMYND8 PRDM12 BCAT1 GPBP1L1 SCNN1A TERT FSTL3 ABCF1 ZNF599 IRF7 TEDDM1 DNAJB6 ICAM3 ABCD3 ANKS3 SAMD9L KRT36 CCL25 SAMHD1 NUDCD1 GPR146 HM13 NOTCH2 H2BW2 ADRA2C GPD2 ZCCHC13 SSH2 LCAT LYRM2 UCKL1 FKTN ABCB9 GUCA2B NGLY1 SMIM3 ABCC8 RAI2 ACRBP ZNF606 LCMT2 KANSL1L HMX1 SRPRA PF4 GOLGA2 GRB2 NUP35 ARHGEF12 ZSCAN9 POLR2K FUT2 DYNLT1 EML5 RAPGEF2 FANCE CDK18 SAFB2 POFUT2 ACTG1 TRA2A PNPLA2 IQCF1 PELO TUB CST9 MAGEH1 PAK5 ZNF146 LAMP2 NTRK1 HLA-DRA SUN3 CA11 REN TFAP2E TRIM14 LAP3 BGLAP MARS2 KLK8 RNF8 ZNF221 STS SERGEF AGO3 TEX13A PLAA GHSR QKI PTPN14 MFN1 OR3A1 PRRC2A WDR37 NUDCD3 AP3D1 HLA-DMA SCAPER AVPR1A MAT1A PRRC2B DAD1 HIVEP3 CCDC14 ZBTB49 TEP1 C20orf141 FMO2 FBLN7 SOAT2 SLITRK3 EFNA5 ANO3 LRRC14 ADPRM TENT4A GNAT3 ELK3 GLTPD2 DDX46 MB FBXL20 ZNF598 ITGAM LARP6 CPNE2 H1-7 PDIA5 SOCS2 FADD EXD2 CEACAM19 DLG5 ANXA1 HNF1A HES7 MS4A12 ZNF804B USP3 LMBR1 RNF20 ABCC3 ZCCHC2 GNAS CAPN1 TADA3 CCDC13 FOXE1 CXCL17 ZC3H12B THOC6 BSPRY CDC25C ARHGEF10L DUS3L ANAPC13 UCN2 PHAX DDX50 SERTAD1 TNPO2 UGT3A1 NEK9 DBI SLC35B4 PNLIPRP2 CRTAC1 HOXD12 LRCH4 ISG20L2 FTCD CA7 ZNF544 CEP57 TAOK3 NOL11 PIWIL4 KLHL27 TNFAIP6 TONSL LCOR RYBP USP11 SCAF11 B3GNT6 RWDD2A WWTR1 FANCD2 SMAD9 RANGAP1 SOX12 RRN3 HNRNPH3 SLC6A1 POC1B ADAP2 ATG4B CHST1 MPO ANKRD16 ABHD4 ISM2 SH3BGRL2 MBNL1 PRR14 RBM33 CHST6 RIT1 KCNH6 DCAF16 KLC2 NKTR PLEKHG4B AKT3 ITPKC SBNO2 NMNAT1 ACTN4 UBQLN4 TNFSF13B FGF18 SART1 ST3GAL1 HERC1 SSBP4 RARRES2 TMCC1 NHERF2 ZNF85 ZNF107 EEF1G NOXO1 SFRP1 MUSK TRIM56 IGFBP4 ZNF664 SLC13A3 UBAP2L IKZF2 IL22RA1 GLYATL2 PJA1 ARHGAP19 ARSD KDELR3 EVC TYK2 CP JMJD4 PCDHGA1 HNF4A MUC3B PPIL1 RNF126 ZC3H14 MFAP3L TRPM2 MAGI1 ESRP2 SEMA3D SMAD1 IVD PRDM4 SNRNP70 IL3 AVPR2 ALOX12B H2AZ2 HCAR1 ERH ZBTB39 DGKQ SMO L2HGDH TAFA1 CTAG2 PIK3R1 POLR2E PRPF38B FOXN4 LENG9 SCP2D1 LDHD SPAST PTPN18 RPS5 CDK5R1 TMEM260 MACF1 COL11A2 ZSCAN21 KIF21B ATRAID SYNM PM20D2 RBM47 RASA1 MLANA FOXN3 MTSS2 MAU2 ATP6V0A1 ATAT1 LHFPL2 COL1A1 UBL3 HECW1 CHRNA6 GGCT RNF123 ANKRD2 NIPSNAP2 TCTN2 CHD1 P2RY11 IL37 FASN PHF21A ZNF626 NCBP2 UNKL MLXIPL EPN1 ZNF639 ZFP37 BMP1 SPMIP5 BMP10 HSDL2 SH3BP1 ANKRD24 DNASE1 DDAH2 GTPBP3 JADE2 ASB12 POMGNT1 RGS7BP FAM89B CASK PGLYRP4 PLG ALG6 RHBDF2 GNMT ACVR2B ODAD2 SSH1 COXFA4L2 TACR3 DIRAS3 LENG8 TLX1 SLC6A4 ZBTB26 SLC35C1 F9 ALOXE3 LPAR4 TCF7L2 NPPB FANCC ZBTB40 CLDN4 EDDM3A HUS1 ERBIN CMTM6 LRRC3 NRP1 KDR OR8G1 KCNIP2 PDSS1 SETD4 RBP3 RHAG ETFRF1 PSME2 KBTBD7 ADAM32 PKM ASXL2 SPATA2 TTLL3 ARF1 SBF2 NR2F6 CCAR2 KIR2DS3 PTCH1 ZNF274 CXCL3 PCID2 FIBCD1 PRR13 SF3B1 ZNF480 ABCC2 AGAP1 ADAMTS8 LSM5 NPB GRM3 KPNA6 PPM1M ANKRD50 ZBTB41 ANGPTL4 LSM8 GLYAT CDYL DCLK2 CD177 CKLF SIK1 CCN5 SPATA31H1 NALF2 CFAP107 DNAJB5 NUPR1 TMEM259 ADRB1 ACTL6A GJA8 ZCCHC24 MTMR1 MXD3 PPP1R12C TMPRSS11D FUT4 TCEAL1 NUCB1 HYAL2 ALDH1L1 GNB1L PTPRCAP FBXO27 LCLAT1 CCL20 MEF2D LARP4

Column: 41419_2023_5788_MOESM3_ESM.txt--Unnamed_201
Caption: on five independent GBM expression datasets for all the human TFs [33] (Supplementary Table **S2**)  Supplementary Table S2
Genes (626): SETD1B VSTM4 RILPL2 LIMK1 TAB2 ETAA1 FBXW5 KDM4B SULT1B1 AMACR RFC1 KRT4 KLK9 RAI14 MIP KLC3 SOX12 SOX6 PAX2 TNK2 RASA3 NANS RNF185 NDUFS6 MKNK1 SARDH TSPYL5 CCDC116 RNH1 KYAT3 PSG3 INSL3 CEP57 ZNF407 PEX16 KMT2A DYNLT3 FNDC3A RNF169 RAB33B HIRIP3 TENT5C ALG14 NPPB IDI1 TIMM22 CCL22 CIRBP CLIC2 SPRED1 MAPK13 GUCA1B RNASEH1 TWF1 MTMR1 CACNA1G SMAD3 CASP4 MFN1 CPD ANAPC4 PHB1 UFC1 CPA1 LSS SUN5 ZNF25 FIBP TSLIG1 HHIP GARIN3 DNPEP PPP2R2D TOR1B TACSTD2 RO60 MB RAVER2 PDE1A SMAD9 DUSP8 YY1AP1 LSM4 ACSS1 ZNF266 RUNX1 GRIK2 ZMYND10 GDAP1 INO80 INPP5J DLX6 IGF1R SASH3 HERC6 CELF3 KDM4A UPB1 ZNF425 ZNF184 MYCL CACNB2 SPATA25 SH3GLB1 ZC3H18 ANKS3 RRN3 RBL2 OXER1 RGS16 EVI5L UBA1 ALDH9A1 HECTD2 CCDC59 ZNF875 GP2 MMP2 PAK5 POMC IGSF9 LRTM1 GIP CELA3B CSPG5 SOX2 SERPINA10 RASL11B SERPINA12 TMEM207 INTS1 MED13 KRT37 SNRNP70 CDK13 CAPG KCNH1 KDSR MLN OSER1 BCL2L14 PPID TRMT13 RNF208 CLDN3 OPLAH GFRA4 RBM12B MAD2L1 ZNF248 NOXRED1 ZNF614 MAL SECISBP2 RHOA C4orf46 ZNF219 VAMP8 DOCK10 BAZ2A MAPK4 NOL3 GNAZ ADGRG5 PAEP F13B CALU OSBPL7 SLC35A1 GID4 SSR2 BANP SETDB1 EIF4A2 ESAM IL34 DUSP22 BPIFB6 PPHLN1 FANCG PDILT SLC28A1 DCSTAMP PPP1R2C BMP2 ARHGEF16 DRC1 NR1D2 BAP1 DLGAP4 SPX CKB IVD CD79B KNOP1 DSCAML1 TOM1 CST5 MARK3 MRPS31 SGSM2 GABRB3 BLOC1S5 BTNL2 ESPN ZNF419 TRPC6 CNNM1 ZNF468 PLEC ATP4A RBM42 LRRC34 PDLIM7 PTCRA TTC39A BLOC1S1 GPR135 CAPN15 PCDHGC3 AURKA CEP192 SEC31A EPN3 GRN TGM6 RASSF7 CLDN7 DDX3X CBFA2T3 WIF1 SMTNL2 PRMT2IP OR8U1 BID PRKACG MYCN CD19 ADAMTS9 CEP72 SLC22A7 TBX5 MBD2 LRRK1 ECM2 CTDSP1 EN1 SIRPB1 ASCC2 ORM1 VIRMA ZNF79 ZNF768 HSF4 CD81 SPRR3 ATOH1 CHURC1 ZNF124 TEX13B APBA2 BMP10 FPGS HDDC2 PEX2 NR2C1 BUD13 SEC14L2 ADPRH PRKCI PSMD10 AP1S2 CYP3A43 SLC52A2 LHX6 EFR3B ATMIN ZNF311 SPANXC PSEN2 TSACC TAF5L KRT6B TUBD1 PBOV1 ARID5A PGC MCL1 ITGB4 KIR2DL3 CLSTN1 CFAP45 KYAT1 PRAMEF12 ADD2 PCED1A HLA-DRB1 FBP1 FOXH1 TSPEAR RAD17 MYG1 ZC3H13 ICOSLG TAS2R7 TAF9 ZMAT2 TERF2 PRLH AKAP9 MED14 RPL12 CALCR ABAT YPEL1 GPR84 MSR1 SPOPL SERPING1 LUM PRSS21 ECSIT ZSCAN16 TBX19 DNAJC2 OR5M10 MTCH1 CDHR5 EEF1AKMT1 PUM2 TBC1D17 PLOD3 MYO9A PDP1 AFF4 IL3RA PPWD1 PPM1E ZNRF1 EPN2 MIB1 SMAD1 TENT2 VMA21 AGRP ZNF175 MKRN3 TRIB1 GATAD2B FXYD6 UPF2 INSRR RTL6 RNF126 ACSS3 JAK3 SEMA3B ADHFE1 ZNF451 UTF1 DCX OSBPL3 TACO1 LTK IDUA HSPBP1 MTERF2 PPFIA1 PRR23E DYRK2 ITGB2 NCALD CTSA GBE1 TCEAL8 CBARP LRP6 INPP4A ZNF317 PTGS1 USP8 GML SLAMF7 NUPR1 SAYSD1 ITGA9 IFT140 BTBD8 FUT7 ZCCHC14 RAX2 CTDSPL2 ZBTB47 POLM GDI2 RPL36 SERPINF2 LRRC36 RRP1 ZNF606 LGTN ARFIP2 DNAJC16 ZNF594 YIPF1 LGALS1 SLC6A5 ZNF99 RHOD RHOJ FCGR3B PI4K2A SLC37A2 VPS36 WNT6 RFX1 MRM1 TOX3 GUCY1A1 RUFY1 TAF8 ZNF560 CPLANE1 SLC35F5 SMOC2 ETNPPL ETV2 NTN1 MUC3B NDE1 TRADD PHC3 SRSF9 TGM2 GPATCH11 LBX1 OR3A3 CABP5 HYCC2 NEGR1 ABCF1 DIS3L2 SNW1 RARRES1 FERMT3 BTF3 APOA5 CNR2 HNF4A GCA MTMR8 LPAR3 PDE6G CTRL CRYAA GYS1 PPM1A PIK3R1 ETV6 ACTN4 MED19 DUOX2 CTSL ARHGAP35 RGL1 CCNP ABHD8 FAM161A NDUFAB1 GPX7 PATE1 FOXN1 FLRT1 GFRA3 RHOC GTPBP3 RRP9 CCDC186 ZBED4 KCNE1 SPHK2 GNRH2 CRYGD ZNF670 LIG3 GRM7 ADD1 GPR162 CUL7 SLC26A6 TMEM145 SGPL1 ARID1A NUDT13 SQOR PRAME KIF12 LSM10 NFKBIB PACC1 ZNF30 HDAC4 NKX2-8 XPNPEP1 DNTTIP1 GLMP FCER2 MPHOSPH8 CTSC HMGXB4 AAMP ATP6V1A GTF2I TMEM169 PPP2R5A HHIPL2 LIN7A INSM2 JSRP1 DOK6 CHERP OLIG2 ZNF662 NPR3 IMPDH2 GPA33 LETM1 SPIN4 STPG4 FPR3 SMPD3 FBXL15 CHML MATN4 KLHL10 EML5 RAB17 HDAC5 COX15 MSL1 CYTIP DDN MMP11 ENTPD3 BRPF3 CPSF6 JMJD6 INS CCN1 PGLYRP1 PLXDC1 BRD3 DBT PTTG2 ALKBH8 GCNT3 ESRRA NUP133 MRPL45 ZBTB10 RARG SCFD2 FBXL8 ST3GAL4 CCL20 MDK PHACTR4 ZNF665 RALB OOSP2 SLC16A1 ZDHHC17 MAP4K3 OR2H2 UBN2 ELOVL1 AMN1 SMG5 SLC25A24 ARHGEF15 C20orf144 TLL2 NPPC SHFL NOL6 VTI1B PBX2 MPL FAM8A1 GUCY2C TG HIRA PCGF2 PPP1CC LRRC47 CNTNAP4 WDR59 RIPOR1 SH2D1A DNAH9 ADGRG7 MAPK8IP2 UBOX5 MROH7 ANXA2 ZPBP ZNF398 MXRA8 NXF3 ZNF610 LLGL1 CHRNB2 HLA-DMB LPAR5 MCUB BMP4 GAS2L2 NUP43 DARS1 DDX59 SP1 HLF ZFYVE27 MST1R H3-4 TP73

Column: 41419_2023_5788_MOESM3_ESM.txt--Unnamed_202
Caption: on five independent GBM expression datasets for all the human TFs [33] (Supplementary Table **S2**)  Supplementary Table S2
Genes (620): RHCG YBX3 GJC2 CCNB1IP1 TRIM42 KLHL31 ETAA1 CRYGC CACNA1I RREB1 ZNF77 MRPS26 HARS2 INPP5J NFRKB SBF1 ITGA2B CD1C PTGS1 NUP43 PCDH17 SLITRK4 MFN2 HIC1 TNPO1 RAB40B PHLPP1 ATXN2L KCTD20 LSM4 ZNF446 BCLAF3 VWA7 ERC2 BTNL3 KLRD1 KRT72 ZNF480 APBB2 CHN1 EEF1A2 SFI1 FGF13 GATA5 FBXO15 MYBPC2 FXR1 CYSLTR1 CBL PHLDA2 MESP2 POLR2H TP73 KCNA3 FOSL1 USP3 SNRNP70 ABCD2 CD53 EPYC METAP1 DDAH1 CKAP4 CTNNA1 RIT1 PRSS22 TMEM220 FERMT1 SCD THAP12 TOB1 APBA3 CISD1 ARL10 ADAM10 WNT3 OSTC GRIP1 NYX TRADD BEST3 UBFD1 STK11 GMNN PXK MIB1 ANKRD11 TNS4 RAVER1 HELB TMEM60 GTF2H3 SMARCB1 ARID4A PEX5L SHPRH MRPL39 ABCB11 SLC7A7 MICA CLPS LAIR1 GBP1 ADH1C VSTM2A MAGED1 NADK ATXN1 CCR1 PRPF3 ORM1 GPR68 COG7 GIP ZSCAN32 LTBP4 TMEFF1 KRT40 LCK MLXIP RNF181 MMP24 LOX ASXL2 RARRES2 RNASE6 KANK3 LPAR5 EFS TGM1 ADGRG7 ZNF777 EXOC6 TSPO2 STUB1 CCNL1 ZNF638 RSBN1 ARHGEF10L SNAPC5 SPN CYP2A6 GFAP PTK6 ZZZ3 PAN2 CC2D2A UBTD1 EP300 HLA-E ZNF566 PLCB2 COL17A1 H2BC12 PRIMPOL RRP1B RBM4B VSIG2 ATP6V1E2 SULT1C2 PDCD4 ARB2A PAK6 ZNF34 EP400 BTRC MRPL48 PYGL RAX WHR1 DENND1C ZBTB49 PPIL2 GUCA1B RPN1 KBTBD7 UBA52 TMEM248 SPRR1A JDP2 CPEB4 MATR3 PCGF2 FARS2 DCLK2 UBA7 GART MYBPC3 DHX35 TNNI3K AXIN2 TSACC CNTN6 RHOH SLC30A8 NLE1 PRAP1 DPP10 STARD5 SPAM1 MED13L DCAF10 UPK1A KIAA1586 SERPINB1 MROH2B LRRC58 PLEKHM2 SNRPF ZNF302 MC2R CYP4F22 ZMYM2 RARG S100A6 CDC42BPA ULK1 PTP4A1 ARHGAP30 TIGD1 HMGB3 LRATD1 CUL7 NDST2 RGR TMEM45A TMPRSS6 DHX8 PELI3 ZNF689 CST3 GRIP2 POU3F1 MED17 IHH LY96 ZNF146 MAN2C1 AOAH STX16 KLF3 SF3B3 FXYD2 HPX POLR3F CTNNA3 JSRP1 MIER3 MLLT3 FANCD2 CEP104 CORO7 HKDC1 USP45 ISLR2 CHRDL2 MEF2D FAM133A CD247 DPP9 CSNK1G2 ABCB7 DGCR2 FRA10AC1 TNFRSF1B UBR4 TBP NDUFS4 EDN2 PHF21B APBB1IP BRF2 RIF1 PIGM SP3 LIG3 MC1R TRHDE LTN1 TAMALIN TMEM207 MAP4K2 TPP1 TRAPPC2 UPK1B CKS2 CFAP70 P2RX2 ACTMAP CDH11 EPB41L1 OLFM2 ZNF304 PRG2 ZNF214 SP4 TP53TG5 RAB6A RTKN2 GRWD1 F13A1 POLR2E XPNPEP2 NR4A1 PNMA3 SLAIN1 DMD KDELR1 ZNF136 SST GUCY2D DDX19A TBC1D10C SCAF11 BRF1 FANCL DSTYK ATF2 PLIN3 C1orf198 CHRNB3 PACS1 GNG10 ZDHHC5 IGLL1 GP1BA DOK5 ARRDC2 SLC2A4 FNDC1 AHCYL1 OFD1 ADCYAP1 TRIT1 RAD23B PPP1R3D PSTPIP1 B2M SDCBP METAP2 TFDP3 ITGB2 TCEAL9 ZBP1 PPM1D TMPRSS2 CCDC85B MMP26 FCHSD2 SCP2 MIS12 NALF1 CRACDL DISP3 GNRHR CYP2A13 RNF130 RBM28 NAA15 CPA1 STAC SFTPB TXN CENATAC MTA2 SNX10 TACR3 STXBP3 CEP164 TONSL GTSE1 FAAP20 ESYT2 RET GADD45A MMP25 POMGNT1 SLC14A1 RETREG1 RPP14 BARX1 GNAO1 REG1A TSPO PTGER4 CYLC1 TBC1D2B CDC42EP4 TNC P4HB MRPS18B PPCDC MPST FAM193A RAPGEFL1 VGLL1 CAMTA2 FCAR GABRA3 EDRF1 NAV2 SPOPL GALNT1 PITX1 BRD3OS HCCS ZBTB26 KCNT2 CDYL DUSP12 SLC10A1 MAPK11 AP1M2 F10 ETV1 GAD1 TCF15 SNRNP200 LRRFIP1 INO80B MYO6 KIF9 MPP4 STRN3 PIK3CA MAN1A1 DMRT1 THRB ERGIC1 CNNM1 DCX FRMD1 RNMT MCM3AP SMG9 RIPK1 SMTNL1 SOX12 HOXA6 STS HOOK3 MAGIX IFRD1 RBM12B MIOX HOXB9 ZNF577 FAT3 CRISPLD2 RFXANK MBD4 INKA2 RPL13 ASB14 ATL1 PDZD4 ZBTB17 ZNRF4 PIP5K1C PNPLA7 EPHA5 HNRNPA3 C19orf53 SMPDL3B BBS10 PLOD3 FASLG PPFIA3 CSTB TAFA2 RXFP3 ZNF467 ZNF468 MSL1 IGFBP2 HES6 APBB1 ING2 MPPED2 GPR161 FLAD1 PODXL SMG7 RAE1 C3orf52 UTS2R NPAP1 ITCH NBEAL2 CTCF SH3BP1 FAM221B LTA GDF3 IDH3B PAXIP1 BRD7 MAGOH HNRNPA1 INSL3 FSCN3 SPG7 CLEC4F DBF4B WIPI1 SSX1 LY6G6C ZRANB1 SCARF2 DR1 HSF2 AMDHD2 CTSA MGAT5B POFUT4 ABHD6 FCN2 NCAM1 DCC MUC3B ZNF157 XAB2 CYP11B1 YIPF3 OR7A5 ANKRD60 MAGI3 BTBD3 KPNA3 ZUP1 COX4I2 REEP3 FARSB TOLLIP PARP9 TCF3 DNAJB14 TTC31 IGSF9B MAP3K10 PIAS3 ENTREP3 HOXB6 SSTR3 VPS54 LIMK1 DOCK6 SYCN IKBKB FCER1G ZBTB43 ZNF319 PTPRCAP ARHGAP35 CBR1 ZAN RBCK1 IGSF11 ALKBH3 YEATS4 ARGLU1 HCLS1 GPR12 GPR25 ZNF565 NMNAT1 CEP250 CST6 SPATA32 TMEM100 KLK11 ZIK1 NUP62CL BARHL1 SYNGR4 FLRT1 OSGIN2 OR8J1 TMUB1 PAK3 TCF7L1 CD300A FXR2 NPM1 ASF1A C6 HES5 EEF1AKMT2 INTS1 MIDEAS BTBD17 CEP128 TBX21 VANGL2 LYZL4 SETD1A ASL KCNH4 B3GALT1 YIPF6 IRF4 TRIM36 TUBB8 SYNE3 CRY1 CD79A PPIG HDAC4 TCN1 SMARCA4 BPIFA3 EIF3M BCKDK LHX2 INPP4A PEX11A H2AZ1 ZNF713 KRT83 LHX4
